Paper: PMC9008048 (part 4 of 5)
Gene lists read by software from the paper's tables and supplementary files (Rummagene). Names were converted to human gene symbols, whatever the organism studied; row order is not kept.

Column: 41467_2022_29516_MOESM6_ESM.xlsx-Sheet1-Unnamed_3
Caption: DC were necessarily selected (Supplementary Fig. 7). We identified 882 differentially expressed genes (DEG): 6**3**  Supplementary Data 3
Genes (347): ABCD3, ACAD8, ACER3, ACOT11, ACOX2, ACP3, ADAM10, ADAMTSL4, ADCY7, ADGRG5, ADORA1, AKAP12, ALAD, ALOX15, ANGEL1, ANKRD42, APOBR, AREG, ARHGAP15, ARHGAP42, ARHGAP9, ARHGEF40, ARHGEF6, ARSG, ASPHD2, ATP2B4, ATP7A, BLOC1S6, BST1, CA13, CALM2, CAPN5, CATSPER1, CBX8, CCND2, CCND3, CCSAP, CD1C, CD1D, CD1E, CD207, CD300A, CD300C, CD300LF, CD33, CD52, CDA, CDH5, CDR2, CDR2L, CDS1, CEBPE, CEP250, CFAP45, CHD9, CIB1, CIDEB, CLEC10A, CLEC1A, CLEC4A, CLEC4G, CLEC9A, CLIC1, CLSTN3, CMTM4, CMTM7, COMMD4, COTL1, CPED1, CREB3L2, CSF2, CYP2S1, DAP, DCAF5, DCDC1, DDIAS, DENND4B, DEPDC4, DHRS7, DLX4, DNAJC10, DOCK5, DOK2, DPYD, DUSP7, DZIP1L, E2F8, EEIG2, EFNB1, EHBP1L1, EPHB6, EPS8, ERCC1, ERCC8, ERV3-1, ESYT2, FAF1, FAM78A, FANCE, FANK1, FCGR2C, FCRL6, FCRLB, FGD4, FGL2, FNTB, FOCAD, FOXJ2, FUOM, FXYD5, FZD2, GARRE1, GAS1, GAS6, GBGT1, GGT7, GGTA1, GIPR, GLCE, GMCL1, GMFG, GNA11, GNAQ, GNG2, GPAA1, GPATCH11, GPR171, GPR65, GPRIN3, GPSM3, GRAMD4, H2AC16, HACD2, HDDC2, HHEX, HNMT, IER5L, IKBIP, IL18R1, IL18RAP, IL1R2, IQSEC2, ITGA4, ITGB5, IVNS1ABP, KCNE3, KCNK6, KCTD20, KIF21B, KLF12, KLHL6, KRT10, LAPTM5, LAT2, LDLRAD2, LILRA2, LIMA1, LIMD1, LOXL3, LPCAT2, LRFN1, LSM10, LST1, LTB4R, M1AP, MAN1A1, MAN1C1, MAN2A2, MAPKAPK3, MARCO, MISO1, MLEC, MNAT1, MORN2, MPO, MPZL2, MSRA, MT1F, MT1X, MTFMT, MTMR11, MUC12, MYCL, MYO1F, N4BP2, NAGA, NAIP, NCAPH, NCKAP5, NDRG2, NDUFAF2, NDUFB6, NEDD4, NFAM1, NHERF1, NIPAL2, NOP9, NOS3, NRBP2, NUDT3, OMG, OPN3, P3H2, PALD1, PAQR8, PARM1, PCNX2, PDLIM2, PDSS2, PEAR1, PGM2, PHLDB3, PIGM, PIK3CG, PIK3R2, PINK1, PIP4P2, PIPOX, PKIB, PLB1, PLCB2, PLXNA2, PNKP, POGLUT3, POLA1, POLM, POLR1H, POLR2H, PON2, PPFIA4, PPIP5K2, PPP1R14A, PPP1R16A, PRADC1, PRCP, PRKD3, PRMT2IP, PRSS36, PSD4, PSTPIP1, PYCARD, QPRT, QSER1, QTGAL, RAB31, RAB39B, RAB3D, RAD51C, RASA2, RASA3, RBMS2, RCN2, RCN3, RGS14, RMND5B, RNASE6, ROGDI, RSKR, RTN1, S100A4, S100A5, SAP30, SASH3, SCHIP1, SCIMP, SEC63, SELENOH, SEPTIN3, SFXN3, SH2B3, SH2D3C, SH3BGRL3, SH3RF1, SKA2, SKAP2, SKI, SKOR1, SLAMF9, SLC10A7, SLC22A15, SLC22A5, SLC33A2, SLC35F3, SLC38A12, SLC45A4, SLC4A7, SLX9, SNX30, SPATA20, SPINT2, SPN, SSR1, STING1, TANGO6, TESPA1, TGFB1, TIRAP, TLR1, TLR6, TM6SF1, TMEM170B, TMEM204, TMEM273, TMEM50B, TMEM52B, TMEM86A, TNFAIP8L2-SCNM1, TNFRSF10C, TNFRSF10D, TNFSF12, TNFSF8, TOGARAM2, TOMM40L, TOX, TPK1, TPM2, TRABD2A, TRAM2, TREML2, TRIM8, TRPS1, TRPV2, TSEN54, TSPAN32, TTC7A, TXNIP, UBL4A, UTF1, VASH1, VENTX, VPS26B, VSIR, WDFY2, WDFY3, WLS, XDH, XKR8, XXYLT1, ZBTB47, ZCCHC24, ZDHHC19, ZFP69, ZNF117, ZNF467, ZNF469, ZNF589, ZNF710

Column: 41467_2022_29516_MOESM6_ESM.xlsx-Sheet1-Unnamed_4
Caption: DC were necessarily selected (Supplementary Fig. 7). We identified 882 differentially expressed genes (DEG): 6**3**  Supplementary Data 3
Genes (272): ABCC4, ACKR3, ACSM5, ACTA2, ADA2, ADAM11, ADAM28, ADAP2, ADGRE1, AGBL2, AIDA, AIM2, ALDH1A1, AMER1, ANXA4, ANXA8L1, APOBEC3A, APOBEC3B, APOBEC3C, APOBEC3D, APOL3, ARMCX1, ATP10A, ATP10D, ATP13A1, B3GNT4, B3GNT7, BAZ2A, BCL11A, BLTP1, BTN3A3, C1QB, C2, C3AR1, C4orf46, C5, CACHD1, CALHM6, CARD16, CASP1, CBLB, CCDC191, CD2AP, CD300E, CD38, CD48, CFD, CHD6, CIITA, CIMAP1B, CLGN, COLGALT2, CPLANE1, CPVL, CREBRF, CST3, CTSO, CTSS, CUL9, CXCL9, CYRIA, DAPK1, DDB2, DENND1A, DENND5A, DEXI, DNASE2, DNPEP, DST, DTX4, DVL2, EEPD1, ENDOD1, EPHB4, ERGIC1, EXOC3L1, FAH, FAM171B, FARP2, FCAMR, FFAR2, FGD2, FOXP1, FXYD6, FYB1, FYCO1, GADD45B, GBP2, GBP3, GBP4, GBP5, GBP7, GCH1, GCNT2, GIMAP2, GIMAP8, GMDS, GP9, GPA33, GPIHBP1, GPR141, GPR39, GRAMD1B, GSTA4, GUCY2D, HACD4, HDAC6, HELB, HHLA2, HLA-DOA, HLA-DPA1, HLA-DPB1, HLA-E, HPS3, HSH2D, IFITM2, IGFBP7, IL12RB1, IL7, IRF8, IRGM, ISCA1, ITGA9, JAK1, JHY, JUP, KIF13B, KLF13, KLF3, KLHDC7B, KLRF1, KRT8, LDLRAD3, LGR4, LILRA3, LMO4, LY75, LYSMD2, MACIR, MAMDC4, MAP3K8, MCM2, MEGF9, MNDA, MPEG1, MTR, MVB12B, MYCBP2, MYH15, MYLK3, NBEAL2, NCF1, NCOA2, NFIX, NIPAL3, NME8, NMI, NOD1, NOD2, NOL4L, NOP53, NTNG2, OFD1, OGFR, OSBPL1A, P2RY8, PABIR3, PARP10, PBXIP1, PCMTD1, PIWIL4, PLA2G4A, PLD4, PLEKHA2, PLSCR1, PLSCR2, PLXNC1, PM20D2, PPA1, PRAME, PREX1, PROSER2, PRR11, PRRC2B, PSMB10, PSMB8, PSMB9, PSME1, PTGER3, PTGS2, RAB33A, RABGAP1L, RBM43, RCSD1, RECQL5, REV3L, RGS1, RICTOR, RNASE2, RNF144A, RUFY3, SCARA5, SCML2, SCML4, SCO2, SDS, SDSL, SECTM1, SELENOO, SERPINB1, SERPINF1, SETD4, SFT2D2, SIK3, SLC18B1, SLC25A28, SLC30A4, SMPDL3A, SNCG, SNTB1, SNX20, SOS1, SP100, SP110, SP140, SP140L, SPEF2, SRGAP2, STAG3, STAP1, STOML1, STX11, SUPT3H, SYDE1, TAF4B, TBC1D19, TBL1XR1, TBX19, TCFL5, TCN2, TENT5A, THNSL1, TLR5, TLR8, TMEM106A, TMEM176A, TMEM229B, TMSB4X, TNFAIP2, TRH, TRIM14, TRIM22, TRIM34, TRIM44, TRIM5, TTF2, TTYH2, UBA7, UBE2L6, UHRF2, UNC93B1, UPK3A, UVRAG, VAMP5, VMAC, VNN2, YEATS2, ZBP1, ZC3H12D, ZC3HAV1, ZNF33B, ZNF618

Column: 41467_2022_29516_MOESM6_ESM.xlsx-Sheet1-Unnamed_5
Caption: DC were necessarily selected (Supplementary Fig. 7). We identified 882 differentially expressed genes (DEG): 6**3**  Supplementary Data 3
Genes (317): ABCB5, ACAN, ACTR3B, ADA, ADCY3, ADCY9, ADGRF3, ADIRF, AGK, AHR, ANKRD10, ANTXR2, APOBEC3F, APOBEC3G, APOL1, APOL6, ARHGAP21, ARHGAP22, ARHGAP24, B2M, BAHCC1, BASP1, BATF, BATF2, BCL2L14, BCL9L, BLTP3A, BLVRA, BST2, BTG1, C12orf56, C20orf203, C2CD4A, C2CD4B, CACNA1B, CACNB3, CASTOR1, CBLN3, CBR1, CCDC80, CCL19, CCL5, CCL8, CD160, CDKN2A, CDYL2, CEMP1, CEP135, CFB, CHD2, CHMP4B, CHRNB2, CIRSR, CLEC2D, CMPK2, CMTR1, CNP, CP, CR1L, CSF3, CTRL, CUL1, CXCL10, CXCL11, CXCL13, DBF4B, DDX60, DENND5B, DES, DHX58, DLL4, DMXL1, DNAAF1, DNAI2, DTX3L, EDF1, EIF2AK2, ENPP4, ENPP5, EPHB2, EPS15L1, EPSTI1, EXOC3L4, EZH1, FAM9C, FBXL8, FBXO39, FBXO42, FFAR1, FNBP1, FRK, FUT1, GATA6, GBP1, GMIP, GPR15, GPR55, GRHL3, GTPBP1, GUCY1A1, GUCY1B1, HAPLN3, HELZ2, HERC5, HERC6, HES4, HESX1, HFE, HIVEP2, HLA-A, HLA-B, HLA-C, HLA-DOB, HLA-G, HPS1, HTRA4, IDO2, IFI27, IFI35, IFI44, IFI44L, IFI6, IFIH1, IFIT1, IFIT2, IFIT3, IFIT5, IFITM1, IFITM3, IGF2BP3, IL12A, IL15, IL15RA, IL21R, IL27, IL6, IRF1, IRF7, IRF9, ISG15, ISG20, ITGA1, JADE2, KCNE5, KCNJ2, KCNQ4, KHDC1L, KIF19, KIF1A, KLHL12, KLHL21, KLLN, LAG3, LAMC2, LAP3, LCT, LGALS3BP, LPAR2, LPCAT1, LRG1, LRRK1, LUM, LY6E, LYST, MACROH2A2, MAML2, MAPK12, MAPK8IP2, MARVELD2, MT2A, MTURN, MX1, MX2, MYBPC1, MYH7, MYO1G, MYO5C, NAA25, NAPA, NBN, NBPF14, NEFH, NEURL3, NFKBIA, NID1, NLN, NLRC5, NPFFR1, NT5C3A, NUB1, NXT2, OAS1, OAS2, OAS3, OASL, OGFRL1, OTOF, PARP11, PARP12, PARP14, PARP9, PATL2, PCGF5, PDGFRL, PELI1, PFN2, PHF11, PI4K2B, PILRA, PIM2, PKD2L1, PLD6, PLEKHG1, PLEKHH1, PMEL, PML, PNPT1, PNRC1, POFUT1, PPM1K, PPP3CC, PRLR, PRRG4, PRRT2, PSME2, PTGER4, PTX3, PUS7, RAB40B, RASSF4, RBM20, RCN1, RDH14, RFFL, RHEBL1, RIGI, RIPK2, RNF114, RNF115, RNF144B, RNF19B, RNF208, RNF213, RNF31, RSAD2, RTCB, RTP4, RUMY2, RUMY4, SAMD9, SAMD9L, SCN1B, SERPINB9, SERPING1, SFT2D3, SHFL, SIGLEC1, SLC15A4, SLC22A23, SLC24A1, SLC37A1, SLC38A5, SLC9A9, SLFN5, SMARCA1, SMNDC1, SMTNL1, SMTNL2, SNN, SOX5, ST3GAL4, STAT1, STAT5A, STX17, SYNPO, SYPL2, TAB2, TAP1, TAP2, TDRD7, TICAM2, TMEM114, TMEM268, TMEM54, TNFRSF14, TNFSF10, TRADD, TRANK1, TREX1, TRIM26, TRIM31, TRMT61A, TSC22D2, TSPAN15, UBC, UBD, UBR2, UNC79, USP18, VEGFB, VNN1, VOPP1, WDR86, WTAP, XAF1, ZBTB32, ZBTB5, ZC3H3, ZDHHC18, ZFPM2, ZFTA, ZFYVE26, ZNF154, ZNF257, ZNF600, ZNF675, ZSCAN2

Column: 41467_2022_29516_MOESM6_ESM.xlsx-Sheet1-Unnamed_6
Caption: DC were necessarily selected (Supplementary Fig. 7). We identified 882 differentially expressed genes (DEG): 6**3**  Supplementary Data 3
Genes (497): ABCA1, ABCC1, ABCC2, ABCC9, ABRAXAS2, ACBD7, ACOT9, ACOXL, ACTR10, ACTR8, ADPRHL1, AKAP8, AMPH, ANKFY1, ANKRD22, APOL2, ARFIP2, ARFRP1, ARL5B, ARSB, ASB16, ASB7, ASCC3, ASMTL, ATAD3B, ATF5, ATP6V0A2, ATP6V0C, ATP6V1G1, ATXN7L3B, B3GALT4, BCAT1, BCCIP, BDKRB2, BEST4, BNIP5, BRD1, BRI3, BRIP1, BRMS1L, BRSK1, C11orf91, C17orf67, C1QC, C2CD3, C3orf38, C5orf15, C7orf33, C8G, CAMSAP1, CAMTA1, CASR, CATSPERB, CCDC102A, CCDC157, CCDC71, CCDC87, CCNL2, CCNYL1, CD200, CD59, CD70, CDC14B, CDC42EP2, CDH24, CDK4, CECR2, CFAP20DC, CFAP251, CFAP43, CFAP73, CHAF1B, CHD4, CHERP, CIC, CLIC2, CLIC6, CMKLR1, CNGB1, CNTNAP2, COL1A2, COQ10B, CRIP1, CRTAM, CRX, CRYM, CSE1L, CSNK1G1, CSTF3, CTNNBL1, DCUN1D1, DCUN1D2, DDB1, DDIT4L, DDX31, DERL1, DGKI, DHRSX, DHX37, DIP2B, DLD, DMD, DNMBP, DPPA3, DSCAML1, EDEM1, EED, EEIG1, EHF, EI24, ELOA, ELOVL3, EMC2, EMD, ENKUR, ENTPD2, EPHB1, EPM2AIP1, EPS8L2, ERG28, ESF1, ETV7, EXTL1, FABP6, FAP, FBRS, FBXL3, FGF11, FGFR3, FJX1, FNDC1, FOXC1, FOXF1, FOXL2, FOXO3B, FRMD3, FRMD8, FSTL3, FUBP1, FZD5, G0S2, G3BP1, GARIN1A, GATA5, GCC1, GCSAM, GDA, GGA1, GHITM, GIPC2, GJA3, GLIPR1L2, GLRX3, GLYR1, GMNN, GMPR, GNS, GOLGB1, GPAT4, GPM6B, GPR137, GPRC5D, GRAMD1A, GRAMD2B, GRIN1, GSAP, GSTM5, GTF2B, GTF2E2, GTF3C1, GTPBP4, H2AC8, H2BC11, H3C10, HACE1, HBP1, HECTD3, HECTD4, HECW2, HMX2, HS3ST1, HS3ST3B1, HYAL1, ICE1, IFNGR2, IFRD2, IGF1, IGSF8, IL12RB2, IL2RB, IL32, INO80D, IP6K1, IPO7, IQGAP2, ISCU, ITCH, ITGB6, JAM2, KATNAL1, KATNIP, KCNA7, KCNC4, KCNS3, KDM2B, KIF23, KLK1, KLK4, KPNA2, L1CAM, L3MBTL4, LAMC3, LANCL2, LARP1, LARP4B, LDLR, LIN28A, LLPH, LRRC42, LRRC8E, LRRFIP2, LSMEM1, LSS, LTA, MAFG, MAG, MANBAL, MAP1LC3B, MAP2K7, MAP4K4, MARCHF7, MBD3, MCC, MCOLN2, MCRIP2, MECP2, MED21, METTL14, METTL4, MFAP5, MGAT4B, MIA, MICU3, MMP2, MOB1A, MORC3, MOSMO, MPZL1, MRGPRX3, MRPL14, MRPL32, MRPL46, MSANTD4, MST1R, MTG1, MTHFR, MYADML2, MYL5, MYO7B, MYT1, N4BP2L1, NACAD, NANP, NBPF15, NDE1, NECAB1, NECTIN3, NEDD4L, NEK8, NFATC2IP, NFKB1, NFKB2, NIM1K, NIPA1, NIPAL4, NLGN2, NMRK1, NOP14, NOS1AP, NPAS2, NPB, NPFF, NPHS1, NPIPB3, NPR3, NUDT11, NUP98, OPTN, OSGIN2, OTUD7A, OVCH1, OXNAD1, PACC1, PAF1, PALS1, PAM, PATJ, PATL1, PAXIP1, PCDHGB4, PDE7A, PDGFC, PFKP, PHKG1, PHLPP2, PLAAT2, PLCB1, PLEKHN1, POLH, POLR2A, POLR2E, POLR3C, POLR3D, POMGNT1, PPP1R14B, PPP2R3C, PPP4R4, PPP6R2, PRPH2, PSD2, PSEN2, PSMA2, PSMB2, PSMB7, PSMD9, PSPN, PTGES3, PTP4A3, PXT1, QRICH2, R3HCC1L, RAB21, RAB35, RAB5B, RALA, RASGEF1B, RBBP9, RBPMS, RCAN2, RENBP, RGS20, RHBDF2, RHBG, RHOC, RIPOR3, RMC1, ROR2, RP2, RPL36AL, RPS27L, RRAD, RSBN1L, RUMY1, S100A3, SAFB2, SAMD15, SAMTOR, SAP30BP, SAYSD1, SBK2, SBNO2, SCD5, SCUBE1, SDK2, SEPTIN11, SEPTIN14, SERPINB7, SERPINE2, SGK3, SH2D3A, SH3BGRL2, SH3BP4, SHISA9, SIAH2, SIRT7, SKP1, SLC11A2, SLC16A12, SLC25A53, SLC6A3, SLC71A1, SLC75A1, SLC7A14, SLC8A2, SLC8B1, SMARCA5, SMCR8, SMPD1, SOCS3, SOD1, SOX15, SPAG9, SPINDOC, SPOUT1, SPRYD4, SRD5A1, ST8SIA4, STEAP1B, STX18, STX5, STYK1, SYN1, SYNGR3, SYNM, SYT8, SYTL4, TAOK3, TASOR2, TBC1D8, TBL3, TCF7, TENM2, TENT2, TGIF1, TGS1, THAP3, THBS1, TIAM2, TIFAB, TIGIT, TLCD1, TMED1, TMEM11, TMEM131, TMEM139, TMEM150C, TMEM164, TMEM212, TMEM26, TMEM50A, TMEM97, TNFRSF1B, TNPO1, TOP6BL, TPP2, TPRA1, TPSB2, TREH, TRIM21, TRIM67, TRIP4, TRMO, TSTD2, TUBAL3, TYW1B, UBB, UBE2R2, UBQLN2, UBXN4, UGT8, UNC13C, UNC5C, USF3, VAV2, VRK3, VSX2, VTI1B, VWA3B, WASHC4, WDR19, WHAMM, WIZ, YJU2, YJU2B, YTHDF3, ZBTB41, ZC3H10, ZC3H12A, ZC3H18, ZC3HC1, ZDHHC13, ZEB2, ZFP36L1, ZKSCAN2, ZMAT2, ZNF112, ZNF14, ZNF181, ZNF202, ZNF212, ZNF326, ZNF341, ZNF354B, ZNF417, ZNF43, ZNF462, ZNF483, ZNF513, ZNF578, ZNF582, ZNF608, ZNF687, ZNF746, ZNF850, ZNF91, ZNG1B, ZSWIM5

Column: 41467_2022_29516_MOESM6_ESM.xlsx-Sheet1-Unnamed_7
Caption: DC were necessarily selected (Supplementary Fig. 7). We identified 882 differentially expressed genes (DEG): 6**3**  Supplementary Data 3
Genes (170): ABCB1, ABCC3, ADGRG3, ADRA1B, ALDH1A2, AQP3, ARAP3, ARHGAP23, ARHGAP31, ASAP1, ASB1, ASPHD1, ATP1B2, AXIN2, C7orf57, CAVIN1, CCL17, CCN2, CD276, CD9, CEMIP, CFAP161, CFAP58, CHST1, CISH, CLEC5A, CLN8, CNRIP1, COL22A1, CSF2, CST6, CTNNAL1, CTSH, CUX2, CXCL5, CYB5D1, CYYR1, DAB2, DIRAS2, DLC1, DMWD, DNAH17, DOK6, DUSP6, ECEL1, ENO2, EPAS1, ETNK2, FABP4, FAM135B, FBXO2, FLRT2, FLT1, FRMD4A, GALNT4, GAS2L3, GGN, GGT5, HCAR2, HCAR3, HMGA2, HOMER1, HSF2BP, INPP5A, ITGA2, ITGA7, ITGAX, ITGB3, JAKMIP2, KALRN, KCNN4, KREMEN1, KRT79, LAPTM4B, LONRF2, LOXHD1, LPL, LTBP2, MARCHF3, MATK, MCEMP1, MEI1, MGAM, MICAL2, MMP1, MMP10, MMP12, MOB3B, MRC1, MRC2, MRPS6, MTCL1, MUC4, MUCL1, NDFIP2, NDP, NECTIN1, NES, NPR1, NRIP3, NRP1, OCSTAMP, ODF4, OPLAH, PCNX1, PDLIM4, PDLIM7, PDP2, PITX1, PLEKHF1, POU6F1, PPBP, RAMP1, RAPH1, RGCC, RGS16, RHBDF1, RTN2, S1PR3, SEMA3G, SERPINE1, SGMS1, SHANK1, SIGLEC9, SIPA1L2, SLAMF8, SLC11A1, SLC16A2, SLC22A16, SLC35E4, SLC5A3, SLC7A8, SLC9A3, SMIM15, SNX8, SOBP, SORBS1, SPACA6, SPARC, SPOCD1, SPP1, SPRED1, SRRM5, ST6GALNAC6, STAC, STRIP2, TAX1BP3, TBKBP1, TBX21, TCTN3, TEAD3, TGM2, TGM3, TIE1, TIMP1, TM4SF1, TMEM121B, TMEM158, TMEM217, TMEM45B, TMT1B, TNFRSF12A, TNFSF15, TPRG1, TYRO3, VGF, VPS37B, VSTM2L, XKRX, ZFR2

Column: 41467_2022_29516_MOESM6_ESM.xlsx-Sheet1-Unnamed_8
Caption: DC were necessarily selected (Supplementary Fig. 7). We identified 882 differentially expressed genes (DEG): 6**3**  Supplementary Data 3
Genes (1998): A2M, A4GALT, AACS, AAK1, AANAT, AARS1, ABCA10, ABCA6, ABCB6, ABCF3, ABCG2, ABHD16B, ABHD17B, ABHD17C, ABHD4, ABHD6, ABL2, ABLIM1, ACADVL, ACAT2, ACO1, ACOT13, ACOX3, ACP2, ACP5, ACSL1, ACSL3, ACTN2, ACTR1A, ACTR3, ACTRT3, ACVR1, ACVR1C, ACVR2A, ADAM12, ADAM17, ADAM19, ADAM32, ADAM9, ADAMTS14, ADAMTS7, ADAT3, ADGRB1, ADIPOR2, ADM, ADM2, ADO, ADPRH, ADRM1, ADTRP, AFDN, AFF2, AFF4, AGPAT4, AHCYL1, AHRR, AHSA1, AIFM2, AK1, AK4, AKR1C3, AKR1C4, AKR1C8, AKT1S1, AKT3, ALAS1, ALCAM, ALDH3A1, ALDH3A2, ALG11, ALG2, ALKBH1, ALOX15B, ALPK2, ALS2, AMBRA1, AMIGO3, AMOTL2, AMPD3, AMZ1, ANAPC7, ANKDD1A, ANKHD1-EIF4EBP3, ANKRD11, ANKRD33B, ANKRD34B, ANKRD52, ANKRD9, ANO7, ANO9, ANPEP, ANXA11, ANXA3, ANXA5, AP1S3, AP4E1, AP4S1, AP5M1, AP5S1, AP5Z1, APBA3, APCDD1L, ARC, ARCN1, AREL1, ARF4, ARFGAP3, ARFGEF2, ARHGAP10, ARHGEF10, ARHGEF26, ARHGEF37, ARID3A, ARID3C, ARID5B, ARIH2, ARL15, ARL6IP1, ARL8B, ARMC9, ARMCX4, ARMH4, ARNT2, ARPC1A, ARPP19, ARRDC4, ART1, ASH1L, ASPH, ASPNAT, ASTN2, ASXL2, ATF2, ATF3, ATF6, ATG2A, ATL3, ATP13A3, ATP1B1, ATP1B3, ATP1B4, ATP2A2, ATP5MK, ATP6AP1, ATP6V0B, ATP6V0E1, ATP6V1A, ATP6V1B2, ATP6V1C1, ATP6V1D, ATP6V1F, ATP8B2, ATP9B, ATXN1, ATXN7L2, AUNIP, AVIL, AVL9, AXDND1, AZI2, B3GALT6, B3GNT9, B4GALNT1, BAG3, BAHD1, BAIAP2L1, BAZ1B, BBS5, BCAP31, BCAR3, BCAS1, BCL2, BCL2L1, BEST1, BET1, BHLHE41, BICDL1, BIRC2, BIRC3, BIRC6, BKGD, BLOC1S2, BLOC1S3, BLOC1S4, BMAL2, BMP6, BMX, BNIP3, BOD1, BOK, BORCS7, BPGM, BRAF, BRAP, BRCA2, BRD4, BRF2, BRPF3, BSG, BSN, BTBD19, BTG3, BUD13, C12orf60, C14orf119, C15orf40, C17orf58, C19orf25, C1GALT1C1, C1QTNF12, C1orf122, C1orf159, C1orf216, C1orf226, C1orf74, C22orf42, C2orf42, C3, C3orf52, C3orf62, C5AR1, C5AR2, C6orf47, C6orf62, C8orf76, C9, C9orf152, CA12, CAB39L, CACTIN, CACYBP, CALCRL, CALR, CAMSAP2, CAND1, CANT1, CAPZA1, CARD14, CARD19, CARD6, CASP3, CASZ1, CAV1, CAVIN3, CAVIN4, CBARP, CBR3, CC2D1B, CCDC127, CCDC134, CCDC142, CCDC148, CCDC154, CCDC175, CCDC184, CCDC39, CCDC47, CCDC68, CCDC93, CCL1, CCL13, CCL18, CCL22, CCL24, CCL3, CCL3L1, CCL4, CCNA1, CCNF, CCR1, CCR5, CCRL2, CCT4, CD180, CD226, CD274, CD40, CD5, CD58, CD63, CD68, CD80, CD81, CD82, CD83, CDC123, CDC34, CDC37, CDC37L1, CDC42BPB, CDC5L, CDK14, CDK20, CDKN1A, CDKN2B, CDKN3, CDS2, CEACAM16, CEBPB, CEBPZ, CENPI, CENPN, CEP112, CEP170B, CEP19, CEP20, CEP350, CEP70, CEP76, CEP97, CERS4, CERS5, CERS6, CES1, CETP, CGAS, CHAC1, CHDH, CHI3L1, CHIT1, CHM, CHMP7, CHORDC1, CHPF, CHPF2, CHRM3, CHRNA10, CHRNA5, CHST11, CHST2, CHST3, CHUK, CISD2, CKAP4, CKS2, CLCF1, CLDN12, CLDN14, CLDN23, CLDND1, CLEC16A, CLEC18B, CLEC4D, CLEC4E, CLEC6A, CLIC4, CLIP4, CLN5, CLPTM1, CLTA, CLTC, CMBL, CMYA5, CNKSR3, CNN3, CNOT1, CNOT12, CNOT6, CNOT9, CNR1, COA6, COBL, COG3, COL13A1, COL24A1, COL27A1, COL4A2, COL6A1, COL6A2, COL7A1, COLEC12, COMMD5, COPB2, COPG1, COPRS, CORO1C, COX17, CPAP, CPEB1, CPEB4, CPM, CPNE2, CPT1A, CPT2, CRADD, CRAMP1, CREB3L1, CRIM1, CRIPT, CRK, CRLF2, CRY1, CRYBB2, CSF1, CSF2, CSF2RA, CSF2RB, CSKMT, CSNK2A2, CSRNP2, CSRP2, CST7, CSTB, CTNNA1, CTNS, CTSB, CTSD, CTSL, CTTNBP2NL, CTXN1, CUL3, CWF19L1, CX3CL1, CXCL2, CXCL3, CXCL8, CYB5R1, CYCS, CYGB, CYP1B1, CYP27A1, CYP4F11, CYP4F2, CYP4F3, CYP51A1, CYP7A1, CYS1, DAB2IP, DACT3, DAD1, DAGLA, DAPK3, DARS2, DBI, DBR1, DCAF13, DCAF4L1, DCBLD2, DCLRE1B, DCP1A, DCSTAMP, DCUN1D3, DDA1, DDX23, DDX52, DDX59, DEPP1, DERL2, DESI1, DESI2, DFFA, DGCR8, DGKH, DHCR24, DHCR7, DHFR2, DHRS11, DHRS7B, DHX34, DHX38, DIP2C, DIRAS1, DLGAP1, DLGAP2, DLGAP4, DNAAF19, DNAH3, DNAI3, DNAJA1, DNAJB11, DNAJB2, DNAJB5, DNAJB9, DNAJC14, DNAJC18, DNAJC3, DNAJC5, DNTTIP2, DOCK3, DOCK4, DOHH, DOK3, DOK4, DOLK, DONSON, DOT1L, DPH3, DPM1, DPP4, DPYS, DPYSL3, DRAM1, DRAXIN, DRC1, DSG2, DTX1, DUOX2, DUOXA1, DUOXA2, DUSP14, DUSP29, DUSP5, DUSP8, DYNC1H1, DYNLL1, DYNLT3, DYNLT4, DYRK3, E2F3, E2F7, EAF1, EBP, ECM1, ECPAS, EDN1, EDNRB, EEF1AKMT3, EFCAB12, EFR3A, EGR2, EHD1, EIF1AD, EIF2AK3, EIF2S1, EIF3J, EIF5B, ELFN1, ELL2, ELL3, ELOC, ELOVL7, EMC3, EMC6, EMILIN1, EMP1, ENG, ENO1, ENOX1, ENPP6, ENTPD7, EOLA1, EPG5, EPHX1, EPHX3, ERCC6L, EREG, ERN1, ERO1A, ERRFI1, ESPL1, ESYT3, ETFDH, ETNK1, ETS2, ETV3, EVA1B, EVC, EVC2, EXO5, EXOC3, EXOC5, EXOC8, EXOSC3, EYA3, EYA4, F2RL2, F3, FABP3, FABP5, FADD, FADS1, FADS2, FADS3, FAF2, FAIM, FAM107B, FAM120AOS, FAM131A, FAM131C, FAM151B, FAM171A1, FAM186B, FAM20C, FAM216B, FAM222A, FAM234B, FAM50A, FAM89A, FARP1, FARSA, FASLG, FASTKD3, FBN1, FBXL19, FBXO10, FBXO30, FBXO32, FBXO48, FBXO8, FBXW10B, FDFT1, FDPS, FEM1A, FEN1, FERMT1, FERMT2, FERMT3, FEZ1, FGF18, FGFR1, FHAD1, FHDC1, FICD, FKBP2, FKBP4, FKBPL, FLVCR2, FMNL3, FN1, FNIP2, FOSL1, FOXD4, FOXD4L1, FOXD4L6, FOXK2, FPR3, FRG1, FRMD6, FRMD7, FRMPD2, FSCN1, FSTL1, FTH1, FTL, FTSJ3, FUT1, FXR2, FXYD2, FZD7, FZD9, G2E3, G6PD, GABRR2, GADD45A, GADD45G, GADD45GIP1, GAK, GAL3ST2, GALNS, GALNT14, GALNT18, GALNT9, GAPVD1, GARIN4, GATAD2A, GBE1, GCLC, GCLM, GCN1, GDF15, GDI1, GEM, GFOD1, GFOD2, GFPT1, GGT1, GINS4, GIPC3, GK3, GLA, GLE1, GLI3, GLIS2, GLIS3, GLMP, GLRX, GM2A, GMEB1, GNA12, GNAO1, GNG11, GNG12, GNG4, GNG5, GNG8, GNPDA1, GNPDA2, GNPTG, GOLGA2, GOLGA3, GOLGA5, GOLT1B, GON4L, GOSR2, GP1BA, GP5, GPATCH3, GPC1, GPC4, GPC5, GPN2, GPNMB, GPR108, GPR12, GPR153, GPR157, GPR35, GPR68, GPR84, GPR88, GPRIN1, GPSM1, GREM1, GRHL1, GRIK4, GRIN3A, GRINA, GRIP2, GRTP1, GSDME, GSKIP, GSR, GSTM3, GTF2A1, GTF2E1, GTF2IRD1, GTF3C4, GTPBP2, GUCD1, H2AC6, H2AX, H2BC12, H2BC5, H3C4, H3C6, H4C5, H4C8, H6PD, HABP4, HAPLN4, HARBI1, HARS1, HCN3, HCRTR1, HDGFL3, HEBP1, HECTD2, HEG1, HES7, HEXIM1, HGD, HGS, HIGD1A, HLX, HM13, HMG20B, HMGCR, HMGCS1, HMGXB3, HMOX1, HMSD, HNF1B, HOMEZ, HPCAL1, HPD, HPN, HPS6, HR, HS3ST5, HSD11B1, HSD17B12, HSD17B14, HSD17B7, HSD3B7, HSF4, HSP90AA1, HSP90AB1, HSPA13, HSPA1A, HSPA1B, HSPA1L, HSPA2, HSPA4, HSPA5, HSPA8, HSPB1, HSPH1, HTATIP2, HTRA1, HTRA3, HUNK, HUWE1, HYDIN, IBTK, ICAM1, ICAM5, IDE, IDH1, IDI1, IDI2, IER3, IFI30, IFITM10, IGFBP3, IGFBP4, IGFN1, IGHMBP2, IGSF3, IGSF9B, IHH, IL17C, IL17RB, IL17REL, IL19, IL1A, IL1B, IL1R1, IL1RN, IL20, IL20RB, IL24, IL2RA, IL2RG, IL36B, IL36RN, IL3RA, IL40, IL4I1, IL4R, IL7R, ILRUN, INHBA, INO80, INO80C, INSIG1, INSM1, INSYN2A, INTS5, IPO13, IPO9, IPPK, IRAK2, IRF2, IRGQ, ISOC1, ISYNA1, ITGA11, ITGA6, ITGAD, ITIH1, ITIH3, IWS1, IZUMO1, JAG1, JAGN1, JARID2, JPH3, JRK, JUN, KCNA10, KCNE1, KCNJ11, KCNJ9, KCNK5, KCNQ3, KCNS1, KCTD10, KCTD13, KCTD21, KCTD7, KCTD9, KDELR2, KDM5B, KEAP1, KEL, KHDC4, KHNYN, KIAA1217, KIAA1549L, KIAA1671, KIF14, KIF1B, KIF21A, KIF3B, KIFBP, KIFC3, KITLG, KLF5, KLHL26, KLHL27, KLHL28, KLHL31, KLHL9, KMO, KMT5B, KPNA4, KPNB1, KYNU, L2HGDH, LACC1, LAMA1, LAMB4, LAMC1, LAMP1, LAMP2, LASP1, LAT, LCMT2, LCOR, LCORL, LDHAL6A, LDHAL6B, LETM1, LGALS3, LGALSL, LHFPL2, LHFPL4, LHX2, LIF, LIMS1, LIMS2, LIN37, LINS1, LIPG, LMBR1L, LMCD1, LMNB1, LMNB2, LMOD1, LMTK1, LONP1, LONRF3, LOXL2, LPAR1, LPAR3, LPIN1, LPXN, LRCH3, LRIF1, LRP10, LRP12, LRP3, LRP8, LRRC3, LRRC56, LRRC58, LRRC59, LRTM2, LRTM3, LRWD1, LXN, LY6K, LYRM2, LYSET, LYSMD4, LZTS1, M6PR, MAD2L1BP, MADCAM1, MAFA, MAFF, MAGT1, MAMLD1, MANF, MAOA, MAP1A, MAP1LC3A, MAP1LC3B2, MAP2K4, MAP3K13, MAP7D1, MAPK11, MAPK13, MAPK6, MB21D2, MBD4, MC1R, MCOLN1, MCOLN3, MCRIP1, MDC1, MDGA1, MDM2, ME1, MED1, MED12, MED17, MED18, MED19, MED31, MED6, MED8, MEGF11, MEIS3, MET, METTL1, METTL18, METTL2B, METTL6, MEX3D, MFAP1, MFN1, MFSD12, MFSD2A, MGAT2, MGAT5, MGLL, MGST1, MIB1, MICALL1, MINPP1, MIS12, MITF, MLLT1, MLYCD, MMAA, MMAB, MMP14, MMP19, MMP20, MMP24, MMP9, MNMIP1, MOB3C, MOCS3, MON1B, MORC2, MORN3, MOSPD2, MOXD1, MPHOSPH8, MRAS, MRFAP1L1, MRPL27, MRPL47, MRPL50, MRPS18C, MRTO4, MSANTD3, MSANTD3-TMEFF1, MSC, MSMO1, MSS51, MTERF1, MTF1, MTG2, MTHFD2, MTHFD2L, MTMR4, MTMR7, MTSS1, MUC20, MUCL3, MUL1, MVD, MVK, MYBPC3, MYBPH, MYC, MYDGF, MYEOV, MYL9, MYO18B, MYO1B, MYO9A, N4BP1, N4BP3, NAA30, NAA50, NAB2, NABP1, NACC1, NAMPT, NANOS3, NANS, NAT1, NAT16, NAXD, NBEAL1, NBL1, NBPF9, NCAM1, NCAN, NCCRP1, NCOA5, NCR3LG1, NCS1, NDRG4, NDST1, NDUFAF1, NDUFB4, NECTIN2, NEK6, NEMP1, NENF, NETO2, NEU1, NEU3, NFE2L1, NFKBIB, NFX1, NHLH1, NIBAN2, NID2, NINL, NIPAL1, NKX6-2, NLGN3, NMT2, NOL3, NOP16, NOTCH3, NOXO1, NPAS1, NPC1, NPEPPS, NPL, NPLOC4, NPPA, NPTX1, NPTX2, NQO1, NRAS, NRBF2, NRBP1, NRCAM, NRP2, NSDHL, NSF, NSRP1, NSUN3, NSUN7, NT5DC2, NTAN1, NTN1, NUCB2, NUDT10, NUP153, NUP188, NUP205, NUS1, NWD1, NXPH3, OBI1, OGFOD1, OLFM2, OLIG2, OPA3, OPHN1, OR5B21, OR9A4, ORAI1, ORMDL2, OSBP, OSGIN1, OSTM1, OTUB2, OTUD4, OTUD7B, OVOL1, OXTR, P2RX4, P2RY11, P4HA2, P4HB, PAFAH1B1, PALB2, PALLD, PALM, PANK3, PANK4, PANX1, PANX2, PAPLN, PAQR5, PARD6G, PARS2, PAX8, PBDC1, PCDHGA11, PCDHGC3, PCID2, PCNX3, PCSK6, PCYT1A, PDCD1, PDCD10, PDCL, PDE12, PDE3B, PDE4DIP, PDE9A, PDGFA, PDGFB, PDGFRA, PDGFRB, PDIA3, PDIA4, PDSS1, PDXK, PDZD2, PEA15, PEAK1, PELO, PERM1, PFKFB4, PGAP6, PGBD2, PGD, PHAX, PHC1, PHF13, PHF23, PHLDA1, PHLDA3, PHLDB1, PHRF1, PI3, PI4K2A, PIANP, PIAS4, PIEZO2, PIK3AP1, PIK3C3, PIK3CA, PIKFYVE, PIM1, PIM3, PIR, PITPNA, PITPNB, PJA1, PKNOX1, PLA1A, PLA2G4C, PLA2G7, PLAC9, PLAGL2, PLAU, PLBD2, PLEK, PLEKHO2, PLIN4, PLK3, PLPP3, PLXNA1, PLXND1, PMEPA1, PMFBP1, PMM2, PNMA1, PNPLA1, PNPLA8, POC1B-GALNT4, POGLUT1, POLR1A, POLR2B, POLR2D, POP4, POR, PPARG, PPFIA1, PPIF, PPM1B, PPME1, PPP1R10, PPP1R13B, PPP1R18, PPP2CB, PPP2R2D, PPP2R3A, PPP4R2, PRDM1, PRDM16, PRDX1, PRG2, PRKAG3, PROSER3, PROZ, PRPF3, PRR14L, PRR16, PRRC2C, PRRX1, PRSS22, PRSS35, PSD, PSD3, PSMA6, PSMA7, PSMB5, PSMC1, PSMC2, PSMC3, PSMC4, PSMC6, PSMD11, PSMD12, PSMD14, PSMD2, PSMD3, PSMD5, PSMD7, PSMD8, PSME4, PTCD1, PTGER2, PTGR1, PTPN1, PTPN11, PTPN12, PTPN23, PTRH2, PUS10, PUS3, PVR, PXDC1, R3HCC1, RAB10, RAB11FIP5, RAB12, RAB13, RAB18, RAB1A, RAB20, RAB22A, RAB23, RAB2A, RAB38, RAB5IF, RAB7B, RAB9B, RABGEF1, RABIF, RABL3, RAD1, RAD23A, RAD54L2, RAF1, RAI14, RALGAPB, RAMAC, RANBP2, RANGAP1, RAP1B, RAP1GAP, RAPGEF2, RAPGEF5, RAPGEFL1, RAPSN, RARG, RARRES1, RARS1, RASAL1, RASAL2, RASGRF1, RASGRP3, RAX2, RBM11, RBM12B, RBM14, RBM47, RBM48, RBSN, RCBTB2, RDH11, RDH8, REL, RESF1, RFWD3, RGS9, RHBDD2, RHBDD3, RHBDL3, RHEB, RHOBTB3, RHOH, RHOQ, RHOU, RHOV, RILP, RIMOC1, RIMS2, RING1, RIOX1, RIPK1, RIT1, RNASEH1, RNASEL, RNF10, RNF121, RNF185, RNF223, RPL7L1, RPN1, RPS6KA1, RRAGA, RRAGC, RRN3, RRP1, RSPH1, RSPRY1, RTKN2, RTL3, RTL9, RTN4R, RTN4RL2, RUSC2, S100A11, S1PR1, S1PR2, SACK1G, SALL2, SAMD14, SAMD4B, SAMSN1, SART3, SAV1, SBF1, SBK3, SC5D, SCAF1, SCAMP3, SCARF1, SCG5, SCN7A, SCRT2, SCYL2, SDC2, SDC4, SDF2, SDF2L1, SDF4, SDHAF2, SDK1, SEC16A, SEC22A, SEC22B, SEC22C, SEC23A, SEC23IP, SEC24A, SEC24D, SEC61A1, SEC61B, SEC61G, SEC62, SEH1L, SEL1L, SELENOI, SELENOS, SEMA3F, SEMA4C, SEMA6B, SENP5, SEPHS2, SEPTIN10, SERINC1, SERINC2, SERPINB2, SETD1A, SETD5, SETMAR, SF3B3, SGCG, SGPL1, SGTA, SH3BP5, SH3PXD2B, SH3RF3, SHANK3, SHB, SHC3, SHE, SHISA4, SHOX2, SIPA1L1, SLAIN2, SLAMF1, SLC10A4, SLC12A8, SLC15A3, SLC16A10, SLC16A13, SLC16A3, SLC17A5, SLC17A7, SLC1A2, SLC1A3, SLC1A4, SLC22A1, SLC25A17, SLC25A18, SLC25A25, SLC25A27, SLC25A30, SLC25A32, SLC25A34, SLC25A44, SLC25A48, SLC26A11, SLC26A2, SLC26A9, SLC28A3, SLC2A5, SLC2A6, SLC30A5, SLC31A1, SLC31A2, SLC33A1, SLC35B2, SLC35F5, SLC35F6, SLC35G2, SLC36A1, SLC36A4, SLC38A2, SLC38A6, SLC38A7, SLC39A1, SLC39A13, SLC39A6, SLC39A7, SLC39A9, SLC3A2, SLC41A1, SLC43A3, SLC44A1, SLC49A3, SLC4A5, SLC51A, SLC51B, SLC52A2, SLC61A1, SLC6A12, SLC6A13, SLC6A6, SLC6A8, SLC6A9, SLC7A1, SLC7A11, SLC9A1, SLC9A4, SLC9A8, SLC9D1, SLCO2B1, SLCO4A1, SLCO5A1, SLIT3, SLMAP, SLX4, SMCO1, SMCO2, SMG5, SMG8, SMG9, SMS, SNAP25, SNIP1, SNRNP35, SNTN, SNX11, SNX12, SNX19, SNX9, SOAT1, SOCS1, SOCS2, SORBS3, SOWAHC, SOX13, SOX8, SP4, SPAG5, SPART, SPATA31E1, SPATA31H1, SPATA9, SPC25, SPCS2, SPDL1, SPDYE6, SPEN, SPHK1, SPINK1, SPPL2A, SPRED2, SPRING1, SPRN, SPRY2, SPRYD3, SPSB1, SPTBN4, SPTBN5, SPTY2D1, SQLE, SQOR, SQSTM1, SRC, SRCAP, SREBF2, SRP54, SRP68, SRPX2, SRRM3, SRSF12, SRXN1, SSC5D, SSH1, ST13, ST3GAL2, ST3GAL6, ST7, STAB1, STAG1, STAM2, STARD10, STARD4, STARD7, STEAP4, STIP1, STK17A, STT3A, STUM, STX4, STXBP1, STXBP6, SUFU, SUPT6H, SURF4, SV2C, SYT7, TAF13, TAF2, TAF7, TALDO1, TANK, TARP, TARS1, TBC1D10B, TBC1D2, TBC1D25, TBC1D3F, TBC1D4, TBK1, TCEAL9, TCF25, TCHH, TDG, TDP2, TDRD10, TDRD6, TEAD1, TECPR2, TEFM, TEKTIP1, TEX10, TEX30, TFAP2C, TFE3, TFEC, TFRC, TG, TGFA, THAP1, THAP2, THOP1, THRAP3, TIAM1, TIGD6, TIMM10B, TIMM17A, TIMM23, TIMP3, TINF2, TJP1, TJP2, TLCD2, TLCD3A, TLE1, TM2D2, TM4SF19, TM7SF2, TM9SF1, TMBIM1, TMCC2, TMCC3, TMED2, TMED7-TICAM2, TMEFF1, TMEM115, TMEM120A, TMEM132A, TMEM138, TMEM150B, TMEM161B, TMEM170A, TMEM181, TMEM184C, TMEM185B, TMEM186, TMEM208, TMEM255A, TMEM263, TMEM33, TMEM38B, TMEM39A, TMEM41A, TMEM41B, TMEM51, TMEM52, TMEM60, TMEM70, TMEM88, TMF1, TMOD3, TMPRSS3, TMTC3, TNF, TNFAIP1, TNFAIP8, TNFRSF11B, TNFRSF18, TNFRSF4, TNFRSF6B, TNFSF14, TNFSF18, TNIP2, TNIP3, TNNT2, TNS1, TNS2, TOLLIP, TOMM5, TOP1, TOR1A, TOR1AIP2, TOR1B, TOX4, TP53INP2, TPCN2, TPPP, TPSAB1, TPST1, TRAF1, TRAFD1, TRAK2, TRAPPC10, TRAPPC4, TRAPPC6B, TREM2, TREML1, TREML4, TRIM23, TRIM25, TRIM47, TRIM56, TRIM69, TRIO, TRIP11, TRIP12, TRIP6, TRMT5, TRPA1, TRPM7, TRPV3, TRPV5, TRRAP, TSC22D1, TSKU, TSLIG3A, TSPAN11, TSPYL2, TTC33, TTC4, TTC7B, TTF1, TTI1, TTI2, TTL, TTLL10, TTLL4, TTLL7, TTYH3, TUBA1C, TUBB2A, TUBB2B, TUBB4B, TUBB6, TUBG1, TULP3, TUSC2, TVP23B, TXLNA, TXLNB, TXN, TXNDC9, TXNL1, TXNL4B, TXNRD1, UAP1L1, UBA6, UBASH3A, UBE2QL1, UBE2S, UBE2Z, UBE3C, UBL5, UBR1, UBTD1, UBTD2, UBXN7, UCHL1, UCN2, UEVLD, UFD1, UGCG, UGDH, UNC13A, UNK, UPF1, UQCC4, USO1, USP11, USP31, USP34, USP36, USP37, USP47, UTP14C, UTP25, UTS2R, UXS1, VAC14, VAT1, VAT1L, VAX2, VCAM1, VCP, VDAC3, VEGFD, VIRMA, VKORC1L1, VMA12, VMO1, VMP1, VPS18, VPS33A, VPS37A, VPS37C, VWCE, VWF, WASF3, WASL, WBP2, WBP4, WDCP, WDHD1, WDR1, WDR37, WDR59, WDR6, WFS1, WHRN, WIPF2, WNK2, WNT1, WNT11, WNT4, WNT9A, WSB2, XCR1, XIRP1, XPO5, YAE1, YIPF5, YIPF6, YKT6, YPEL1, YPEL4, YWHAG, YWHAQ, ZBED2, ZBED8L, ZBTB38, ZBTB42, ZBTB45, ZBTB46, ZBTB7A, ZBTB7C, ZBTB9, ZC3H12C, ZC3H13, ZC3H4, ZCCHC14, ZDHHC11, ZDHHC5, ZFAND2A, ZFAND6, ZFP1, ZFP2, ZFP28, ZFP82, ZFPL1, ZFYVE1, ZFYVE16, ZFYVE28, ZKSCAN1, ZMIZ1, ZNF101, ZNF132, ZNF136, ZNF140, ZNF143, ZNF17, ZNF189, ZNF221, ZNF222, ZNF223, ZNF225, ZNF227, ZNF229, ZNF234, ZNF235, ZNF264, ZNF267, ZNF274, ZNF280C, ZNF281, ZNF283, ZNF284, ZNF320, ZNF322, ZNF35, ZNF350, ZNF365, ZNF366, ZNF382, ZNF383, ZNF407, ZNF410, ZNF416, ZNF426, ZNF429, ZNF432, ZNF444, ZNF45, ZNF470, ZNF518B, ZNF525, ZNF526, ZNF544, ZNF563, ZNF572, ZNF576, ZNF584, ZNF585B, ZNF613, ZNF614, ZNF616, ZNF622, ZNF624, ZNF629, ZNF644, ZNF646, ZNF653, ZNF691, ZNF697, ZNF699, ZNF704, ZNF749, ZNF75A, ZNF761, ZNF765, ZNF771, ZNF776, ZNF782, ZNF79, ZNF790, ZNF80, ZNF808, ZNF81, ZNF813, ZNF841, ZNF845, ZNF879, ZNF880, ZSCAN20, ZSCAN21, ZSCAN22, ZSCAN29, ZSCAN32, ZSCAN5A, ZSWIM1, ZSWIM3, ZSWIM4, ZSWIM8, ZW10
